Gene lists read by software from the paper's tables and supplementary files (Rummagene). Names were converted to human gene symbols, whatever the organism studied; row order is not kept.

Genes (5): ID1, RECK, ACTB, GAPDH, CALD1
Column: 12967_2023_4644_MOESM1_ESM.xlsx-Table_S2-Table_S2_Primer_sequences_used_in_RT-qPCR_experiments
Caption: GES-**1**  Additional file 1: Table S1. The sequences of siRNA targeting RECK. Table S2. Primer sequences used in RT-qPCR experiments. Table S3. The pan-cancer T cell inflamed score of TCGA STAD patients. Table S4. Comparisons of the inhibitory immune checkpoints between RECK groups

Genes (18): CD274, PDCD1LG2, PSMB10, CXCR6, CCL5, LAG3, CD8A, HLA-E, CD27, STAT1, HLA-DRB1, CMKLR1, IDO1, CD276, CXCL9, NKG7, TIGIT, HLA-DQA1
Column: 12967_2023_4644_MOESM1_ESM.xlsx-Table_S3-Table_S3_The_T_cell_inflamed_score_of_TCGA_STAD_patients

Genes (21): ID1, CEACAM1, PDCD1, KIR3DL1, TIGIT, CD200, BTLA, LAIR1, VTCN1, PVR, ADORA2A, LAG3, LGALS3, CD80, CD200R1, CD274, IDO1, CD86, CD276, HAVCR2, CTLA4
Column: 12967_2023_4644_MOESM1_ESM.xlsx-Table_S4-Table_S4_Comparisons_of_the_inhibitory_immune_checkpoints_between_RECK_groups

Paper: PMC10614389
